Paper: PMC9509394
Source: Rummagene, which extracts columns of genes from supplementary tables. Genes are given as human symbols even where the study used another organism, and not in the table's order.

Column: 41467_2022_33210_MOESM2_ESM.xlsx-sgRNA-Unnamed_1
Caption: University, Osaka, Japan in 2005, and confirmed by fingerprinting. PC-9 cells were grown in RPMI-**1**  Dataset 1
Genes (9): ALK, BRAF, CCDC6, DLG1, EML4, ESYT2, FGFR3, RET, TACC3
